Gene lists read by software from the paper's tables and supplementary files (Rummagene). Names were converted to human gene symbols, whatever the organism studied; row order is not kept.

Genes (9): CCDC73 CDCA8 EIF3M NF1 RCN1 SH2B3 SNX11 SUZ12 TCP11L1
Column: 41467_2018_5427_MOESM8_ESM.xlsx-Sheet1-Unnamed_4
Caption: genes identified in this study, in addition to candidate causal genes identified in previous studies**6**  Supplementary Data 5

Genes (26): BCL11A BPTF CDKN3 CPVL CSMD2 CYP19A1 EXT1 FCHSD2 GATA6 HNF1B MBOAT1 MYC NAV3 NCAM2 PCDH10 PLPPR4 PPP1R14C PRICKLE1 PTPRD SGCZ SH2B3 SKAP1 SOX4 SRP9 SSPN WT1
Column: 41467_2018_5427_MOESM5_ESM.xlsx-Sheet1-Unnamed_3
Caption: were compiled for each of the nine new endometrial cancer risk loci (Supplementary Data **3**)  Supplementary Data 2

Genes (19): BMF CCDC73 CDCA8 CYP19A1 EIF3M EVI2A GPR176 HEY2 HNF1B KLF5 MYC NCOA7 NF1 RCN1 SH2B3 SNX11 SRP14 SUZ12 TCP11L1
Column: 41467_2018_5427_MOESM9_ESM.xlsx-Sheet1-Supplementary_Data_6_Candidate_causal_genes_for_network_analysis
Caption: signaling, adipogenesis, Wnt/β-catenin signaling, estrogen-mediated S-phase entry, P53 signaling, and PI3K/AKT signaling (Supplementary Data **7**)  Supplementary Data 6

Paper: PMC6085317
